Paper: PMC8753741
Source: Rummagene, which extracts columns of genes from supplementary tables. Genes are given as human symbols even where the study used another organism, and not in the table's order.

Column: v1.xml-Table_1-Gene
Genes (15): PDE5A SSB MT-ATP6 RGS2 GAPDH MT-ND1 NFE2L2 NQO1 PARP1 SIRT3 TOP1 PRKG1 GCLC TFAM POLG
